Source: Rummagene, which extracts columns of genes from supplementary tables. Genes are given as human symbols even where the study used another organism, and not in the table's order.

Genes (20): FAM131C PTPRT CCDC73 TRIM72 GRM7 PRR32 C2CD4C NPB CABP7 KCNH4 TLCD3B CDHR2 CHADL CCDC27 HYDIN COL26A1 EMX1 CCDC78 NIPA2 DMBX1
Column: jcav15p5515.nxml-Table_2-Gene

Paper: PMC11414603
